Gene lists read by software from the paper's tables and supplementary files (Rummagene). Names were converted to human gene symbols, whatever the organism studied; row order is not kept.

Genes (1472): CREBRF, IFITM1, ANAPC4, AKAP13, PEX13, RSRC1, BTBD9, IFI16, ZFAND3, SLC35E2B, MYO1F, B2M, CMTM7, ROCK2, NIFK, PIEZO1, MNAT1, LLGL2, ERCC5, COX4I1, ITCH, PPFIA1, SUN2, RPL31, CMIP, LDHB, PPP3CB, SLC39A10, RTF1, GIT2, SECISBP2, FGD3, KLRG1, ATP2C1, NDUFB5, SFPQ, FIRRM, ACAP1, REXO4, RSRP1, SSR2, EMB, CDC14A, ATXN1, EEF2, ABCC1, AGPAT3, GALK2, YIPF4, CITED2, PRSS23, RANBP1, PARP15, MPP7, PRELID1, C19orf25, ADGRG1, SRGAP2, KLF12, XAF1, GNPTAB, ENTPD4, HIGD2A, NLRC3, ADCY7, DNAJC13, CALM1, SYNE3, AGPAT4, FAS, ZFP36L2, B4GALT1, AKAP10, FRS2, RPS12, ZNF611, KIAA0825, PRF1, ALMS1, TMEM259, CHCHD10, TUBA1B, RPL21, DMTF1, RPL7, RPS6, PPIL2, GK5, PLCL2, SLC12A6, PTPN22, ATOSA, WSB1, FTL, ANKRD12, ARF4, RAB27A, LENG8, UPF2, R3HDM1, ARHGAP35, PPP6R1, XPC, CST7, MAP4K5, RPL24, ITM2B, TOP2B, PRKCQ, DGKD, CCNH, MGAT4A, SLC4A7, ESCO1, PICALM, GAB3, THOC3, GMFG, GIMAP5, TVP23C, NLRP1, ORMDL1, ERICH1, APMAP, CNOT1, PLEK, RPS27, PFKFB3, SLC35A3, RBX1, ATF7IP, PPP2R5A, HNRNPUL2, TRAF3, PSTPIP2, UBE2G2, EIF4A1, TMEM120B, RPL15, SCAMP2, RPS16, RUNX1, CEP290, TPRG1, STX7, DDX5, SEMA4D, CDK11A, SMG7, TPR, COA1, CTSW, ZC3H7A, ANXA6, PRP4K, ZEB2, SYT11, HERC4, STK39, SUMO2, MBP, KLF3, TSPAN32, PSMD1, VAMP8, APOBEC3G, SMDT1, TRAPPC9, TBCK, MT2A, SLTM, RPS17, NUCB2, AOAH, NDUFAB1, SEC61B, CD48, SS18L2, C1orf21, ZFC3H1, CD300A, ARLN, ACTG1, EIF3M, COX14, MYO9A, MSH2, MZT2A, ZMYND8, SERPINB9, ASH1L, TAOK3, OGFR, SLF1, ATP6V1F, HNRNPU, DENND4A, CDKN2D, ERH, LAIR2, MAML2, CPQ, RALGPS2, RNMT, RNF213, ZDHHC20, CYB5R4, SMCHD1, FYRD1, EIF4A2, GPHRB, EPSTI1, PCED1B, OTULIN, ATG2B, DIAPH2, KIAA0319L, HERC1, RPS20, ILF3, CLASP1, BTN3A1, PCF11, PRKRIP1, FBXL5, ZC3H13, TMCO4, RAB3GAP2, ABHD17A, DDX24, NIN, GPX4, XRRA1, NBEAL2, R3HCC1L, RPAP2, RASAL3, KMT2B, MYO1G, TNFRSF1B, CHCHD5, DCK, LATS1, RAD23B, STAM, ANGEL2, PPP1R16B, SAMD9, PREP, ZNF37A, SESN3, RPS5, ATP6V1G1, SNRNP70, MAP4K4, KAT6A, NBPF12, ETS1, ITPKB, TCHP, ZBTB37, GPR155, ICOS, KDM5A, ASAP1, HNRNPLL, SNX1, RPL17, H4C3, AP2A2, PIKFYVE, KRIT1, RUBCN, DOK6, CABIN1, RWDD1, UGGT1, CCNL2, CARD11, PPP1R2, EEF1A1, FIS1, TPP2, WNK1, SP100, TLE4, NNT, MRPL51, SMYD3, EIF5A, BAZ2B, VPS13C, ZNF407, DEF6, C21orf91, TMED2, STAMBPL1, KANSL3, RPL35A, MATK, C1QBP, RPL34, H3-3B, CAST, GABARAP, RPL9, RPL10A, AUP1, ACSS1, RNPC3, DISC1, LY9, RPS7, TXN, EPS15, PPP1R21, CHIC2, LCOR, DLG1, LBH, PSME4, CD226, TCP11L2, H2AZ1, PLEKHA7, RPS4X, SLC9A9, RPS14, SYTL3, TDRD3, BIRC3, PEBP1, APOL2, CAMLG, IL10RA, MOGS, WIPF1, FAM193B, TPD52, RNF166, PZP, LRRC75A, KLC1, HEATR5B, RPL27A, SRSF11, TGFBR3, SETBP1, SERP1, SLCO3A1, GPS2, STAT5B, GPATCH8, RNF111, MAPK14, SNRNP200, CACYBP, NF1, CD8B, RPL36AL, ESYT2, GLCCI1, TRAK2, PPP1R14B, GPRIN3, MCM9, PHF21A, TOM1L2, PRKAA1, TIAM1, LGALS1, SP140L, MVP, TTBK2, PFDN5, PHIP, PTPN4, RPL36, EXOC6B, PCM1, ACIN1, RAB11A, IKZF1, RPL12, DDT, PRR12, FAM168A, DNAJC1, RASA1, VGLL4, CASP8, ZNRF2, ARL14EP, TTN, VPS54, MYL12B, STX2, IL6ST, NPAT, NME2, SHPRH, SLC30A9, MT-CO3, RBFOX2, FAM120B, AHNAK, RPS21, ANAPC11, ZNF106, SF3B6, JAK3, CMTM8, TIAL1, CHD3, NCOA2, FLNA, CYTH1, PAM, GRAP2, ZNF83, IQGAP1, MLLT3, ANKRD36C, BRD9, SFI1, MIB1, PRPF38B, TRPC4AP, PLEC, ATP2B4, ZBTB16, USP34, SFMBT1, FAR2, KDM4B, GBP2, TOMM20, CTDSP1, APBB1IP, CREBZF, GNAQ, EIF3E, PLEKHM1, THEMIS, UQCRB, RPS11, UBA52, MYBL1, SAFB, RPS3A, EIF4G3, NXPE3, NSD1, SNRPD2, UCP2, PRKCH, APRT, U2SURP, HUWE1, EFR3A, IKBKB, GSE1, RALGAPA1, NACA, RPL30, CCR6, RPL37A, LAMP1, NT5C2, MARCHF7, SRSF2, STK38, KPNA5, GLUD1, SPECC1L, EXOC1, UBN1, KCTD7, HLA-DRA, NFATC2, NUDCD3, SKAP1, ELF1, PCCA, TTC14, ANP32B, IRAK4, SNX24, MT-ND4, ETFB, C2CD3, ARB2A, ABCA7, SH3KBP1, TSC22D3, EVL, CDK19, IL4R, CHST12, PTPN12, VOPP1, SMC1A, PHACTR2, ZAP70, TLN1, SPG11, PTPRJ, OSBPL9, CYB5B, HLA-DPB1, PRKX, VTI1A, NFAT5, USP46, PRR5L, WDR7, DCAF8, ANK3, RNF20, NPTN, METTL15, XIAP, WWP1, PTMS, PIK3R5, USP48, NDUFB9, RPS18, FGFBP2, RPS10, BACH1, OAZ1, MAPK1, KDM3A, APC, DDX50, USP47, PYROXD1, LEF1, PLCB1, SNAPC3, ATP2A3, SF3B1, NFKB1, NDUFB2, PPM1L, NELL2, RASA2, GNG2, ATRX, ABL1, TM2D3, TMPO, EFHD2, FBXW7, HOPX, SUCO, HNRNPA0, DPYD, MTSS1, SLC27A4, SVIP, RPS26, AP1G1, TTC17, RPL13, CHST11, SKI, CA5B, EDARADD, HMGA1, RPS2, RAPGEF1, RNASEK, OSBPL3, PSAP, KRT10, SECISBP2L, EIF1, DAD1, UBXN7, R3HDM2, TESPA1, TSPAN2, PXN, SUGP2, RPL35, SAMHD1, NCOA6, NSF, DDB2, TNIK, PSME3IP1, PYURF, TRNT1, CAB39, DOCK2, RPS9, PHYKPL, JUNB, EXOG, PTGER4, NCOR1, CYSLTR1, EIF2S3, HELB, CCDC88C, ST6GAL1, RPS27A, IL2RB, ALG13, DMXL1, LRBA, SLC25A6, SYNE2, EZR, VPS28, MTCH1, ZNF44, BOD1L1, COX7A2L, RBL1, ARMC8, PPP3CA, PCMTD2, PRKCB, AUTS2, LYST, CLSTN1, DOCK11, XRN1, TOMM7, EWSR1, MBD5, GZMB, NFE2L2, BLTP1, FOXP1, NDUFB7, SIVA1, DCAF6, FAAH2, RPL26, CCDC167, WDR37, IL17RA, ATR, CEP192, JUN, CPSF6, BRK1, MYO6, DYNC2I1, ZRSR2, CDK11B, ZNF800, ATF7, PATL2, FAM133B, HERC2, INO80D, SETD2, UTRN, MINK1, PSMA2, ZBTB38, MON2, STAG1, SAFB2, BDP1, PRPF8, STAU2, PTMA, IVNS1ABP, TMEM260, ISG20, SPOCK2, RPS19, SLAMF7, STX8, CCSAP, PDCD5, SERINC1, SLC38A9, RPL23, ERCC1, MED15, IWS1, PILRB, ZC3H12D, TBC1D19, PNN, HCLS1, ARHGEF3, SUSD3, PRKAG2, ZRANB2, NKTR, OST4, SKAP2, SMC5, SEC61G, LTB, FAM53B, HNRNPA1, ST8SIA1, SUCLG2, C1orf162, TMSB4X, MRPS5, RPL10, RPL7A, WWP2, ATP8B2, RPL11, NBPF19, NDUFB11, ANKRD10, KRR1, MEGF9, NKG7, COG5, MT-ND6, GBP5, INPP4B, RPL22, DNAJC5, ZNF683, ZNF718, GON4L, RNASEH2B, MRPS24, ACTN4, SRSF4, CD8A, NEMF, HINT1, KMT2E, HLA-DPA1, FAM169A, TCF25, UBR2, TFDP2, CCL5, COX7A2, TBC1D22A, NEK7, TMEM131, TOMM5, USP28, RMDN1, CTBP1, AUH, MZT2B, SCFD2, UNC13D, PKN2, SF3B5, TBC1D32, CPNE1, RPLP2, ARHGEF1, RANBP2, MT-CO2, EXOC4, ABHD18, DNM1L, OCIAD2, ATM, BRWD3, RNF115, TRIP11, CDK12, NDUFB3, ZNF365, RNF19A, TBC1D5, RPS13, HYCC2, PARP4, NSMCE2, CSGALNACT2, CFDP1, GZMA, MAF, BICD1, RFTN1, KLRD1, POMP, NIPAL3, VPS50, TGFBR1, RALGDS, RPL18A, CSGALNACT1, PRKCA, PCYT1A, OPTN, LSP1, PPA1, CD74, FOXN3, FBXL20, NCOR2, ANKRD55, AGFG2, ITGA4, DGCR2, TMEM258, UQCR10, PPP1R12A, N4BP2L2, DUSP1, OGT, ATXN7, TCF12, TAF1, EZH1, TRIM13, SRSF3, VPS13D, TSEN54, RIN3, RPL41, VAV1, CCDC18, LSM3, ESR2, TNK2, SCLT1, PDE4B, SRP9, RPL8, ADD1, TIMP1, CPNE8, CDK5RAP2, TRAPPC10, CD58, MCU, IRF1, HLA-DRB1, DENND5A, UBR5, CMPK1, SREBF2, CCDC88B, VAV3, ANKRD13D, FGL2, SLC25A24, DDX17, RPS25, PRDX2, RSRC2, SYTL2, PHACTR4, ARHGAP25, DGKA, SLC22A23, ABRACL, CD247, GATAD2B, RPTOR, PGK1, NBPF15, EIF3D, FAM13B, PTPN1, ZNF644, SYMPK, AEBP2, RPS8, SACM1L, YTHDC2, FXR1, LPCAT1, TAF3, RAP1GAP2, SAMD9L, RASSF1, AFG2A, ADGRE5, TMF1, TRIP12, FBXW11, SFSWAP, CD2, PHF3, IER2, FCRL6, VPS13A, RPL14, RNF138, ABCC4, PTPRC, CCNI, BRD10, RNF34, DIP2A, SAMD3, DIS3L2, EEF1G, PDE4D, ASCC3, GAS7, RPL3, ZNF862, SNX14, KLF7, RNF216, EPC2, SF3B2, AGTPBP1, KDM6A, BTRC, DGKZ, TTC39C, PIGB, CDC16, ZNF721, MYC, FTO, FNDC3B, LIMS1, KLHL20, C1orf56, PPP6R2, COMMD10, SERPINB6, NUP210, RBM12B, PRDM2, OOEP, NLRC5, KDSR, CHD6, INPP4A, NBPF11, ICE1, MYSM1, ADARB1, ATG12, GOLM2, PNISR, STT3B, SPCS1, NAA50, MDFIC, ARGLU1, NPC1, NAP1L4, PIP4K2A, ZNF91, EDRF1, TRAF3IP3, IPCEF1, AKAP9, SLFN12L, RPL18, LFNG, TPK1, SON, CWF19L2, AP3B1, USP3, APPL2, MGST3, RARS2, CDC37, KLRK1, GAK, SERBP1, PTPRA, GPHN, FOCAD, WDR70, TRDMT1, ATP9B, CEP85L, STIM2, RAP1GDS1, ELP3, NUMB, TRMT112, SATB1, USP33, ITK, SLF2, ERAP1, PLEKHA5, HTT, ITGB2, PET100, SSR4, GIMAP1, MT-ND4L, PARP8, MICU1, TMX3, CEP78, CCDC14, SLC2A3, EEFSEC, RABGAP1L, RPL13A, FAR1, RAP2A, SH3GLB1, FLOT2, SKP1, RIF1, JMJD1C, KTN1, LIMA1, FXYD7, DUT, PRDX3, AP2B1, TBX21, PI4KA, METTL4, VPS41, PIK3C3, PSMB4, FNDC3A, IGF2R, SCFD1, TRIM56, EIF3K, VDAC2, MPC2, TRIM4, ZNF638, SHOC2, NIPBL, BTN3A3, MARK2, DCAF10, STAM2, PPP2R2D, XPO1, HS3ST3B1, ARHGAP4, ZHX2, SAMD12, ZNHIT3, UQCR11, FYN, ABCD2, ZNF276, CYLD, GALNT10, UQCRH, RBM5, ANKIB1, ATP2B1, NDUFA11, RPS3, NPIPB4, TBCD, RPLP0, BTBD1, KIDINS220, PUM3, RPL28, CBLB, ERN1, TAP2, GOLGB1, C11orf65, TBC1D2B, PPP2R5C, FUS, CAMTA1, GCC2, SENP5, RNF149, TRIM73, FAM111A, NAIP, PDXDC1, RPS15, CNN2, TRANK1, TRERF1, NOP10, GOLGA8B, GIGYF2, C12orf57, COXFA4, RPL23A, ATP1A1, SLC14A1, RCAN3, CCT8, MRPS31, PTK2B, ZSWIM6, MTMR8, ZFP36L1, BTF3, ITPR2, TPT1, TSTD1, ZNHIT6, ABCA5, GOLGA4, PDCD6IP, RSF1, KLRB1, UBA3, NEDD8, RPS28, PHF20L1, COMMD6, PDS5B, ANKS1A, CCDC82, ANKRD44, ZNF107, RPL39, MCOLN2, ELMOD3, SP110, PLEKHM3, ZNF600, TSPAN14, IQCB1, PTAR1, PTPRE, BRWD1, RFX3, ITGAL, LCLAT1, FAM13A, SELL, SGSM3, RPSA, NBPF26, CNOT6L, EIF3G, MBTPS1, ANKLE2, MED23, GDPD5, SPPL2A, CEP57, PPP2R3C, RPL6, ITGAM, ACVR2A, DTNBP1, RPL22L1, SPN, MAL, GPR174, RIC3, SCML4, STAT4, PABPC1, FBXO32, AKNA, KIF21A, HSP90AA1, CD200R1, ZNF292, MACF1, NFATC3, SLC25A5, WRN, EPC1, SLFN5, PFKL, CNOT4, POFUT4, RNF125, LUC7L, SRRM2, ZNF141, CCDC85B, SLC35H1, DHX9, NDUFB10, STING1, PRRC2C, CNTRL, NCK2, MT-CO1, IQGAP2, ATP8A1, ZNF217, SYNE1, NBAS, CYTH4, DYNC1H1, SPON2, MPHOSPH8, SPIDR, ARHGAP15, PPIL4, ZCRB1, TRPS1, DDX46, ORC2, HIVEP3, LSM5, IFNAR2, ATG14, CERS5, DPP8, ZBTB1, GOLGA8A, RASA3, PPWD1, WDR26, TRABD2A, SNRPE, IRF3, BCLAF1, PARP14, SUPT6H, SLAMF6, PRDX6, PEX14, RB1, SFMBT2, MBNL2, ETNK1, HOOK3, ST8SIA4, ITPR1, ANKRD36, CPEB4, ANKRD11, CD96, NOSIP, CCNT2, CHKB, PURA, UFC1, TPST2, AATF, GABARAPL2, NPLOC4, USP7, CX3CR1, CD84, OPA1, P2RY8, LAMTOR5, NR3C1, SRPK2, LUC7L3, MYCBP2, COX7C, FBXL17, RPLP1, CCL4, PPIP5K2, RPL5, RALBP1, EID1, TNKS2, FAU, RAN, DNAJB14, ISCU, PDGFD, VAMP2, BTN3A2, CHD8, KIF13B, PLEKHA1, FBXW4, ARID5B, LANCL1, CFLAR, TMEM181, PPP2R2B, DNAJC15, APBA2, MCTP2, BIN2, RGS19, BROX, ELMO1, CRNKL1, C6orf89, ZFYVE16, SLC20A1, NPM1, ANXA2R, FTH1, RPS15A, SMARCA2, TSC22D1, RPL27, ZNF207, MIF, LPGAT1, MAP4K1, GPATCH2L, KIFAP3, EEF1D, TRAPPC8, MSI2, AKT3, UXT, TMED10, TTC33, PHB2, CDC26, BIRC6, ARHGAP12, TMEM87A, SOD1, RNASET2, PRMT2, RPS6KC1, FMNL1, NFATC2IP, ITM2A, RFC1, LDHA, UBTF, BMPR1A, VPS13B, KIF1B, PHC3, MTERF1, AKTIP, USP25, USP24, ITGA5, TMEM71, PPP3CC, RALGAPB, SS18, LRCH3, PREX1, CBR4, ZDHHC17, ANKRD26, RC3H1, GPCPD1, NCKAP1L, PAFAH1B1, SUPT20H, DOCK10, EBPL, EML4, MSL3, RPS23, AP3M2, SLC38A6, FBXL4, CHCHD2, GNLY, MICAL3, TLK2, ZNF33B, FER, JAZF1, UPF3A, HERPUD2, TARS3, ZNF251, TTC13, SENP7, KRTCAP2, IFI44L, MECP2, NRDC, RAD50, RPL32, CD6, GZMH, RPL29, BLOC1S4, ELP4, LPP, RBM25, RRBP1, RPS24, MT-ND2, CAPN2, SDHD, SNX9, EHMT1, SP140, RBM33, PSD4, SSBP4, CD44, DIAPH1, SLC12A7, RPL19, CTSS, S100A9, SOCS4, TRIM22, LMF1, CTC1, PI4K2B, OSTC, ATP10A, SRBD1, RPL4, RBM6, RNF38, ZNF831, CLEC2D, NR2C2, KLHDC4, MYL12A, MT-ATP8, ERP44, DOCK8, DHRSX, CHD9, IQSEC1, RIGI, STRADB, ITGB1, GATA3, DENND1B, EEF1B2, ITGB7, HERC3, TRRAP, CCDC12, PYHIN1, PAXBP1, TXNRD1, NEDD9, KCNAB2, MAP4, NCOA7, HSPE1, DDX39B, SNRPF, NCOA1, WDR20, NDUFB4, CCM2, SPATA13, YTHDF3, NUMA1, SLC25A3, A2M, ZC3H18, ARL15, ADIPOR2, ANKMY1, ARHGAP26, RC3H2, H3-3A, JAKMIP2, HMBOX1, MAD1L1, AGK, VWA8, TET2, CYCS, CXCR4, MICAL1, RIC1, MTG1, ARAP2, ZNF780B, SELPLG
Column: 41514_2024_185_MOESM9_ESM.xlsx-CD4_Tem-name

Genes (2173): VASP, SLC25A6, ZNF808, PARP4, SGCD, ZBTB18, CENPK, GOLGB1, TRAF1, ZSWIM6, PRIM2, AKAP9, SLC25A24, OSBPL5, CELF1, OCIAD2, ZNF638, IKBKB, GLRX, FAM162A, TTC13, NDUFA7, PYHIN1, FOXO1, HPS3, SELPLG, RAPGEF1, BTN3A3, NDE1, WWP2, ASH1L, PRKAG2, EIF3K, CORO7, RABGEF1, SUMO3, CD247, GSE1, UCHL5, BRWD1, ZBTB1, MRPL20, ATP1B3, DTHD1, STAG1, ULK4, DNAJB1, GBP5, NBPF12, TPCN1, COMMD6, S100A6, PILRB, MATK, SNX29, ANAPC16, ERP29, SBDS, MARK4, PNRC1, SMAD3, GPR107, MED27, NDUFC2, MYC, POLR2G, TOMM20, SEL1L3, SOS1, CUL4A, D2HGDH, SLC12A6, KLHL6, RBM39, SNRPC, CHSY1, TGFBR2, SRP14, FNDC3B, SLK, TBCB, XPC, PTCH1, MARK3, TMEM41B, UQCRB, ABHD17A, HSP90AB1, TMF1, IKZF3, RPL7, VPS13B, DDT, MBD2, MYL12A, CRIP1, DYM, KMT2C, NCK1, PIK3CG, OPTN, ADGRG1, TRANK1, BCL2L1, SNTB1, CAMLG, PFKP, QTMAN, ADAM8, ST8SIA1, DDX39B, ABI1, CHURC1, SLC15A4, FAM13A, ANKIB1, HNRNPA1, MCU, TRAK2, IL2RG, CLTC, EIF3D, LAIR2, PTGER2, KLRD1, MACF1, NCF1, OXNAD1, TPD52, BMAL1, GSR, VGLL4, RPL17, ZFAND1, NKG7, STK10, GTF3C1, NELL2, FLT3LG, MT-ATP6, IP6K1, RPL13, LCP1, RAB10, NUP210, TACC1, PDGFD, SLC71A1, FILIP1L, ANKRD12, FLNB, TBC1D19, TOMM22, CSNK1G2, MIS18BP1, SSH1, PHLPP1, CDK13, ZNF91, MZT2A, MLLT3, EDF1, TMSB4X, IGF2R, UVRAG, TRPV2, NLRC3, POLR2B, PHYKPL, JARID2, FBL, DENND4B, EHD1, CD3E, RNPC3, PPIA, CEP78, TMEM43, DNAJA2, BORCS5, UBR1, HEXA, TOPBP1, NIFK, HMGN2, RPS25, TSPAN32, PRKCB, ANAPC4, MAL, ZC3H18, GIGYF2, TAPBP, HMBOX1, SLC9A8, NRDC, UBE2B, NLRC5, EIF3E, SRPK2, CANX, NSD1, HLA-C, STAMBPL1, KLHDC4, CSNK1G3, DPP9, STMN3, ELF2, EEIG1, RPL5, CRLF3, DAZAP1, TPST2, PXN, FAM228B, FOXO3, BTAF1, TGFBR3, SKAP2, ROCK1, EIF3F, RNF157, SMAD7, NSRP1, COX6C, APOLD1, SHOC2, SCFD1, TMEM14B, ENTPD4, STX8, RNF144A, PIEZO1, S100PBP, AGK, MSN, GZMA, SF3B1, SRP9, FAM120B, SLC39A11, HNRNPUL2, MRFAP1, DEK, KDM4C, TVP23C, EPSTI1, TSTD1, RUNX1, RNF10, PSMB10, FAM53B, ARMC8, GTF2A2, UHMK1, C21orf91, MAN1C1, SVIL, PNN, RPL11, RPL4, PHACTR4, KDM6A, BCLAF1, ADARB1, FBXL20, ACSL5, CHCHD10, SUMO1, EEA1, EIF2S3, KLRK1, RPS15A, FIS1, RPL28, MT-ND4L, ZNF706, SSBP2, CNKSR2, TMEM62, MTCH1, RPS29, IFITM2, UBR2, SENP5, AEBP2, ACOT13, TRNAU1AP, ZNF831, SMARCA5, ZNF292, NAA50, EVI2A, RPL23, APLP2, CLIP1, PNKD, PPP6R2, SURF4, PCYT1A, WDR70, TCHP, GBP2, TANGO2, DGKD, ARHGAP10, VPS33A, RPS27, TOMM7, PTPN7, CDV3, ROCK2, HTT, MRPL54, CD58, MYSM1, DPH5, LAMTOR4, CDC40, CLEC2D, CNOT1, USP9X, ANP32A, H4C3, ST6GALNAC6, ARL4C, PRPF8, STK26, KLRB1, PPP2R3C, HLA-DRB1, FAM169A, SLC16A10, GZMH, CCT4, PPP2R5A, AKAP10, MAGOH, IFI6, DENND1B, SERP1, CPQ, PXYLP1, TMEM131, SEL1L, GCH1, SIVA1, BTF3L4, BANF1, FBXO34, MAML2, TMEM204, N4BP2L2, RPL24, CNIH1, SNX25, RIF1, NECAP2, SNRPD1, TMCO1, RPS6KA1, CNST, GPRIN3, RCBTB2, PTPN18, CEP192, COMMD1, KIF5B, APOL2, KANK1, DOCK11, MDM2, KRAS, LASP1, ANKLE2, KIAA0040, RBM33, PCGF5, BRD9, PIKFYVE, EPS15L1, TLE4, GSTK1, SKAP1, ADIPOR2, CDC42, AP2B1, TRIM52, TTC33, CD27, SCAF11, PECAM1, EML4, GNLY, RPL18, CD53, BDP1, NHP2, MYBL1, CD84, ZFP36, GLIPR1, FERMT3, EWSR1, ARID2, GOLGA8A, TBC1D1, P2RY8, IPCEF1, YARS1, EEF1B2, PKIA, INVS, NEDD8, BATF, SCML1, CCNL2, RPL22L1, FLI1, SIK3, GPR65, ATRX, PPP2R2B, SSBP1, PUM3, NEMF, PSAP, EIF4E3, PYURF, USP24, RPS23, SAMD9L, CYB5B, CYTH1, XPR1, CSGALNACT1, PRDM1, CSGALNACT2, COXFA4, RTF1, VTI1A, GK5, DAD1, TTC14, ARID4B, ERO1B, RPS6KA3, FAM50A, IL32, RAB11FIP3, CAMK2D, SSBP4, PRKAA1, ZHX2, ICAM2, ARLN, SESN1, FUT8, HUWE1, PBRM1, LDLRAD4, RABGAP1L, CTSW, MYLIP, ZFR, FTO, MTFR1, LSM4, MYO9A, GBP3, MIF, HSP90B1, PTGDR, SLAMF1, ABR, SAFB, ELK3, ZBED11, RAP1A, COX4I1, ADGRE5, BTN3A2, PABPC1, RSF1, COPB1, MRPL42, RPL15, RNASET2, UBA6, ARHGAP25, TNIK, SNRPG, SRPK1, LITAF, VAV3, HLA-DPA1, KANSL3, CPD, WSB1, SEC31A, APOBEC3D, CARS1, STOM, RBBP4, RSL24D1, GHITM, NDUFAB1, BTG1, NNT, RSRP1, CD63, TAF4B, RPL12, TTC39B, SIDT1, BCR, GALC, CCNL1, APH1A, TSLIG1, FBXW11, TRIM37, MAPK8IP3, ITFG2, COX6B1, UBE2D2, STRN3, ENSA, CDYL2, SH3BP5, MRPL33, CYFIP2, FUNDC2, CHMP7, PSMG4, FGR, CHD8, SLC25A5, ADD1, GPD2, LBR, RPS6KC1, H2AC20, CD3D, RIGI, RAB3GAP1, NSA2, VPS54, RNF34, ACSL4, ATG7, ERN1, KMT2E, RAD54L2, FIRRM, ITGA5, PTGER4, AOAH, PIK3R1, TUBA1B, CCND2, ZBP1, ITPR1, SSR4, PLCL1, IFI16, ARID5B, BTF3, CEP128, PSTPIP2, UGP2, SGTB, CCDC14, BCAS2, PSMB1, REEP5, SMDT1, POLE3, HMGN1, BANP, ANKMY1, DHX36, SVIP, RALGAPA1, PPP1R2, RPS2, PCCA, ZC3H13, RIN3, CAPN2, TES, PPP3CC, ANXA5, AXIN1, CD226, NBPF26, PAIP2, TBCD, KDM5A, ESR2, RPL10, CD46, LRRFIP2, TOP6BL, PITPNM2, ECE1, FAM107B, ATP6V1G1, TRAPPC5, ITGAL, COX7C, PRDM2, MT-ND5, PAFAH1B1, SLC7A6OS, ZSWIM5, RPS11, MORF4L2, ANO6, IFNGR1, PDK1, C12orf57, JUN, SETX, SFSWAP, PITPNA, GON4L, ATL3, CD3G, KLF12, SNX3, BNIP3, PSTPIP1, AGPAT3, RPL13A, LATS1, GATA3, PTPRM, VOPP1, CBX3, OSBPL3, PSMB4, ZNF75D, SETD2, CASC3, GFPT1, FKBP15, CDC26, STX7, DDHD1, UPF3A, UBE2G1, DENND4C, MCTP2, ZC3HAV1, EIF3L, DUT, NFKBIZ, NDUFB2, SLC25A20, APMAP, DDX17, ANKRD36, EEF1A1, SPATA13, IL12RB1, TFDP2, CERS4, PRF1, STARD3NL, CEP250, FOXP1, RAB27A, DDX24, C18orf32, MTRFR, SH3BP2, WDR20, MT-ATP8, DIAPH1, MCM9, APEX1, ANAPC11, CDC16, IQGAP2, ZDHHC14, ZNF718, DGKH, CDK19, RAP2B, JMJD1C, PBXIP1, RC3H1, RGL4, PDS5B, ARL2BP, TMEM260, SMC3, ATP6AP2, ZEB2, ANKRD13D, CAPZA1, SERTAD2, PRPF38B, MBNL1, TNRC6A, TPR, PPA1, RPS27A, RASSF1, PGLS, IFFO2, USP28, CDK17, EPS15, DNM2, SNX10, WDR74, CLEC2B, SFMBT1, STMN1, PLCB2, STAT3, TMEM259, C11orf21, SPAG1, C1QBP, RPS8, ACIN1, CALM1, CPT1A, TAGAP, AP3M2, PSD4, ABHD2, ST13, MFSD6, PTMA, TBK1, VRK2, SCLT1, AGFG2, TMEM156, ACP1, NFAT5, ATP2B4, WDTC1, SNRPF, TRAF6, EP300, EIF4A2, UBA3, TMEM135, PET100, CEP104, GNB1, PRR5, MRPS18C, RPL31, PARP14, RPS20, SNRPB2, RPL37A, LAX1, RPS12, VPS41, H1-4, DOCK8, PLEKHG3, MCPH1, UHRF2, OXA1L, RPL35A, KRIT1, FGFBP2, NCOA2, SLA, NCOA6, BNIP3L, TET2, TAOK3, UIMC1, DNAJC5, NKTR, RPL19, LPGAT1, OOEP, MAP3K5, NR3C1, NAIP, RPS6, SF3B6, PCBP2, KTN1, DNAJB6, LBH, TBCA, ACBD5, PTBP3, ELP3, UST, LPXN, RPL30, EHBP1L1, BLTP1, COX7A2L, ZDHHC21, HMGA1, PPP2R5E, RALA, GRAP2, CMTM3, AUTS2, BRI3, CCSER2, LAMTOR1, SNRPD2, SIPA1, ADAM10, JTB, RNF168, SLC75A1, NDUFB4, RPL38, CCPG1, STRN, WDR11, SH3YL1, TRERF1, TSC22D1, FNBP1, H1-2, SYTL3, GPHN, FYCO1, ITGA6, LANCL1, BTBD9, XYLT1, RPP21, POLR1D, HERPUD2, MEGF9, LLGL2, ZC3H7A, PCNT, RNF125, ZBTB37, ZFPM1, ANXA2, ZBTB44, PPIP5K2, ZNF644, TGFB1, PHF21A, TLN1, RANBP2, LPP, GIMAP2, NPIPB5, AKT3, SMG7, BSG, RBM38, RASAL3, ATF6B, NDUFS5, CDC14B, RAB11FIP1, STIM2, TNK2, PPP1R12A, SEC61G, IFITM1, NLRP1, RABL6, ESCO1, MBD5, CYBA, CYTH4, MYH9, CLASP1, NDRG1, RPL39, KAT2B, RFC1, BRK1, CDC42EP3, TPT1, TLK1, DENND1A, ITCH, PRSS23, KRT10, ADAM19, CHPT1, YEATS2, SERINC1, BST2, RAB37, CMIP, ABCA5, SAFB2, RPS13, PTK2B, ABCC4, GAB3, BEX2, PRDX6, SARAF, NEK7, HERC4, GDAP2, SRSF4, CD48, IRF3, TIMM9, LYAR, ADNP, EIF3I, ATXN1, TTC9, NFATC3, NDEL1, SAT1, PRKAR2A, VCPIP1, RPS18, FAM222B, GNAI3, GLCCI1, DGUOK, APOBEC3G, ZEB1, TAF15, FAU, RPP38, PCSK5, NRIP1, GALM, GABARAPL2, ARHGDIB, REL, HECTD1, JAKMIP2, ABCC1, NDUFB11, C19orf25, UBE2K, VTI1B, RNF213, LCOR, DCXR, CERS5, PDE4B, PPP6R1, TMA7, CCDC93, FCGR3A, IL2RB, ST8SIA6, EMP3, EZR, PPP3CA, MAP3K4, C14orf119, PLCB1, AP2S1, ASXL2, AHNAK, MAP3K3, ADAM17, APRT, IP6K2, OXSR1, MAN1A2, ARHGDIA, PAM, LYST, SYNE2, JAK2, DRAP1, CAPRIN1, TMX4, PPP1R18, CHD4, CERS6, CASP8, ZNF609, UQCR11, MRPL51, NMT2, ZAP70, SLC12A7, LSM5, TXNRD1, TBC1D22A, PIM1, NBEAL2, MT-CYB, HERC5, PARP9, LYRM4, EPM2AIP1, RNPEPL1, SLC38A10, CERK, SLC71A2, SAMSN1, NCOR1, PHF11, CTSC, CLNS1A, EIF3H, NACA, PAXBP1, CCDC92, PDIA3, MAPK1, COG3, RPS10, NAP1L1, ABLIM1, BAZ2B, AGAP1, FNBP4, SMYD3, ZBTB7A, MOB2, UGGT1, PREX1, SIPA1L1, KDM2B, CD8A, EED, TMEM165, DUSP16, ZMYND11, GPR174, FAM193B, GPR171, NDUFA12, DOCK2, XRN1, NCOA1, RPLP0, GPR132, SET, ISCU, RPL10A, SFMBT2, NPC1, DTNB, GPS2, VMA21, CUTA, CTDSP2, ANKRD28, ZNFX1, SFPQ, MT-ND2, NDUFAF6, EEF2, ZFYVE16, U2SURP, ERICH1, LPIN1, UQCRH, TMEM258, TSC22D4, DNAJC1, RRAS2, S100A11, CLPP, PDE7A, APOL3, MTMR3, INPP4A, LRRN3, TMEM243, ERCC6L2, BTN2A1, PRR5L, RGS3, FTH1, MVP, RNF130, PTPN22, NCALD, SNX14, TRIM38, GYPC, GOLGA8B, IL7R, MBOAT1, PPP2R5C, PRRC2C, CISH, CD2, SLTM, APOBEC3C, LDLRAP1, SPON2, NUCB2, ATP2A3, CREBBP, HLA-F, TMBIM1, CCR7, THRAP3, RAB43, LDAH, NOD1, RNF166, CBL, FBXW7, INO80, ITM2A, ARL6IP4, DTD1, DIP2B, DISC1, RPS3, KIF21B, NDUFB5, TM9SF2, MBTPS1, FBXL17, MYO18A, GAPDH, CD37, RPL36A, RBFOX2, PLEKHA5, IL10RA, NPM1, SMAP2, LDHB, CDC27, EBPL, NDUFA5, LUZP1, KIAA0319L, SRGAP2C, MBNL3, FAM117A, EID1, CYB5R4, CBLB, SLC39A10, SMCHD1, FIP1L1, VMP1, NOP10, CCNH, PTPN4, PREP, MYO1G, S100A10, RPL36AL, CSK, VPS13D, SMARCA2, CAST, CAMK4, DCAF5, PLEKHA2, AP1G1, PFKL, FAM117B, SMAP1, MAPKAP1, ICE1, SACM1L, TXK, RPL14, MRPS5, CLIC1, MIB1, CFLAR, GPR183, CX3CR1, FTL, AKAP17A, PSPC1, CEBPZ, TRIM56, NCKAP1L, SBF1, SLC35E2B, SETBP1, HIPK2, PKN1, NT5C2, PHTF2, MED15, LAMP1, SRSF3, PRKX, CA5B, SYNRG, CRTC3, ANKHD1, GLIPR2, ITGAM, POLD4, SLCO3A1, ZFC3H1, RPL41, EIF1, AFG2A, FBXL5, ARPC1A, RFFL, CNTRL, RRBP1, GLB1, EEF1D, SNRPN, SP4, TMEM50A, SRRM2, MAP2K3, ATP6V1F, TNKS2, KLC1, PCSK7, GGA1, FRY, LSM3, MAST4, TMSB10, RAP2A, CLSTN1, TUBA1A, DNAJC13, LRIG1, CDK12, SPAG9, RPL37, MAP4K1, SGK3, DCK, ANTXR2, CD300A, ESYT1, ITSN2, RPS9, LRRC75A, RANBP1, SAMD12, TOX, ILK, SELL, EIF4G1, PPDPF, ANKRD36B, SNU13, VAPA, TAGLN2, RPL9, SPPL2A, SLC14A1, ANKRD55, SPECC1L, ADGRG5, RHBDF2, PSMB9, CHD3, SRSF5, TRAF5, DENND1C, IGF1R, LMF1, FOXN3, WDR26, SENP6, CDK5RAP2, UBR5, EIF3G, MRPS33, VCL, SPG11, RIC8B, ACTB, HERPUD1, FOXN2, IL6ST, CAPNS1, VAMP2, TTC38, LSP1, BOLA3, SUSD3, TSEN54, CACYBP, SNX5, SND1, TMEM106B, TNFRSF1B, MECP2, HGS, FAR1, STK39, SIPA1L3, NDUFC1, MRPS6, RBM6, MOB3A, DGKZ, JUNB, MAP3K14, UBXN1, RBM5, ATG5, LEPROTL1, SUSD1, ST8SIA4, ATP2A2, MON2, SLC4A7, NSMCE1, CDC73, ITGB2, TRMT112, ARB2A, YWHAQ, PPM1L, WIPF1, VPS26A, ZNF721, EIF2S2, YPEL1, SP100, OSTF1, UBXN2A, RSRC1, GAS7, CTDSP1, CAPN7, VPS13A, TMEM219, SAP18, ACTN1, ARHGAP17, TMEM116, HMGXB3, CARD11, IFNAR2, TMEM123, POLR2J, RPL3, FAR2, SUMO2, KRCC1, RPS4X, CHD9, S100A4, CPEB4, CDK6, PZP, AGPAT4, ARHGEF18, PDE4D, MTA3, SUSD6, CCNT2, ALKBH7, FCMR, SRGN, FYN, CNOT7, LCLAT1, RALGPS2, MED10, ARFGAP3, IQSEC1, PANK2, PRPF40A, ELOVL5, THEMIS, ZNRF2, NF1, BCL2, UXT, NDUFA2, ATP11A, C19orf12, EIF3M, MYO1F, ARHGAP4, C16orf54, OAZ1, BRD10, SLC8B1, ANAPC5, CD40LG, FAM13B, POFUT4, MGAT5, PPP4R3A, NDUFAF3, CLN5, GCNT4, ANP32B, AGTPBP1, C1orf56, UBN2, SIGIRR, PRDX2, GNPTAB, KDM4B, CHD1, HIVEP3, TDRD3, HEATR5B, SIN3A, CHST12, HGSNAT, RPL35, PBX4, JAZF1, DRAM2, CA6, ZNF683, RPL27A, NUDCD2, BBLN, MTERF1, SPTAN1, CKAP5, ATOSA, ITPK1, ATXN7, PTPRA, RPL26, MT-ND6, EVA1C, EPG5, ZNF267, VDAC2, THOC3, FAAP20, ARL15, MYO6, POLR2I, RPL21, EIF3A, ANKRD13C, RBM3, ARAP2, RPL18A, EVL, MYO5A, RPL22, ANXA6, SLC27A4, BACC1, TMEM263, UBASH3B, DTNBP1, RPS24, CD81, BACH2, UNC13D, ERP44, BIRC3, CCL4, PATL2, RIPK1, DNAAF9, ATP8A1, RYBP, AK5, PKD2, RUBCN, PLPP1, CHCHD7, EIF1AX, SPTLC2, STAU1, SLAMF7, N4BP1, ANKRD36C, TNRC18, TAP2, NUDT4, ANKRD44, USO1, DNAJC19, MICU2, NPTN, SPN, XPNPEP1, ANKRD11, TCIRG1, SERPINB6, PHACTR2, ARSG, RAB4B, ACSL6, EIF1B, CD8B, PSMA2, ZNF700, PTPRJ, RPS7, TRIM73, TBC1D5, CYCS, CDC37, WDR44, PPP1CA, RPL23A, GRIPAP1, CSNK1D, SLAMF6, CLDND1, VAV1, RPTOR, RC3H2, OFD1, PRPF6, MYO9B, ACSS1, RNF149, TBX21, MT-CO2, PFDN5, HCLS1, ARHGAP12, H1-10, RAP1GDS1, UBALD2, ARHGAP30, SKIC3, ZZEF1, BZW2, RPL27, ARL14EP, PIK3C3, TRIM22, SH3BGRL3, CD302, PPP4R2, TYROBP, UBE3C, CCDC12, SRGAP2, MUS81, DENND4A, YTHDF3, APBB1IP, PMS1, C12orf42, FHIT, XPO1, ERCC5, USP48, CMC1, ERH, RPS5, PIK3IP1, TPM4, ANXA1, RB1, RPLP1, PICALM, STX12, BOD1L1, ELL, PIP4K2A, C6orf89, TSPAN5, SEC61A1, WNK1, TRIM26, POLR2L, NUP153, ATP10A, PRKCE, FLNA, CASP4, FKBP5, CABIN1, CD99, LSM7, TMEM256, CWF19L2, RCAN3, TMC6, PRKCH, TOMM5, PPARD, IKZF1, MAT2B, RPS3A, CREB3L2, C12orf75, NEDD9, NIPBL, SP140L, KDM2A, CSNK1G1, CHFR, SSB, MXD4, AIF1, FBXW4, APOL6, SYTL2, GLRX5, DOK2, GOLGA4, GATAD2A, RORA, PARP12, MIDN, ZNF600, LARP4, ERAP1, NOTCH2, RPAP2, BLOC1S4, SGPL1, RSL1D1, UQCRQ, EIF4G3, SQSTM1, GIMAP1, CMPK1, SNTB2, COX8A, TRAT1, ST6GAL1, NSF, ATG12, STING1, SH3GLB1, ARHGAP35, SPOPL, NME2, BCAS3, NHERF1, ARHGAP5, NCBP3, KCNAB2, RPL29, SASH3, RPL36, TRPC4AP, LAMTOR5, RPS26, TXN2, VCP, MZT2B, RPS14, HLCS, WWOX, UBXN4, EXOC6B, APBB1, CASP1, MAST3, STK24, ATP8B2, GAK, PRR14L, SON, KIF1B, SYPL1, ICA1L, ADI1, ETFB, MINK1, TTC39C, ZFYVE28, ZNF83, KMT2A, GOLM2, FCRL6, AGO4, C19orf53, NUMB, BIN2, HSPB1, KLHL20, DNAJB14, PDE5A, AUP1, LUC7L3, SPG7, PPP1R16B, MT2A, MCOLN2, MRPS28, GZMB, TGFBR1, TNFRSF1A, RPIA, LRRFIP1, GMFG, ATR, EDA, SYTL1, RPS16, ARHGEF3, HYCC2, RAB6A, PARP8, RSU1, GNG2, HINT1, TESPA1, OXR1, TENM1, RASA3, ODF2L, ABRACL, RNF115, STAT5B, BTG2, RPS17, NAPB, RMND5A, TTC17, CRACR2A, PCM1, INPP5D, MPHOSPH8, RALGDS, HNRNPLL, LILRB1, RCSD1, SYNE1, P4HB, CARD8, TRIM14, DGKA, SLFN12L, MBP, LTB, NUP214, CKLF, CST7, KPNB1, DERL1, PURA, DDX60L, TIGIT, POC1B, SATB1, CBFA2T2, CALR, UPF2, ZC3H12D, HIGD2A, USP4, CEP350, OTULIN, MTSS1, PTPN12, KLF2, GALNT11, SLC16A7, CGGBP1, SFT2D2, PRPF3, ITGB7, MT-ND4, RAB8A, IRF1, KPNA4, KCTD7, FGL2, COX7B, SIRT2, ANXA2R, TMEM230, ZRSR2, DLGAP4, PPP4R3B, SLC6A6, TPM3, CCNI, SNRNP200, RPS28, IRAK4, CBFB, DMTF1, SSR2, RNASEK, EIF4B, CCSAP, HCST, NBPF15, MVB12B, MT-CO3, KIF13B, NCOR2, TRAPPC8, WDR7, SAMD9, ATG16L2, HDAC4, ITGA4, ATF7IP, SREBF2, XKR6, TMEM87A, S1PR5, YWHAH, SLFN5, EEF1G, PPP4R1, TCF7, UBR4, AKAP13, LSM6, RWDD1, AATF, MPRIP, HELZ, BTN3A1, CCT8, PPP3R1, CCDC88B, TULP4, WDFY1, FBXO32, RAN, RNF38, QKI, TBC1D2B, PLEK, SDHD, PTPN1, FMNL1, ADCY7, CTSD, VPS45, RAPGEF6, UTRN, EYA3, CASP8AP2, CYRIB, RPS15, SPOCK2, NABP1, RUNX2, FHIP2A, TSNAX, MLXIP, COX7A2, CTBP1, TRAPPC9, ARHGAP15, GPSM3, ABHD3, CDYL, SF3B5, NDUFS6, SUGP2, LEF1, OPA1, FUS, RGS10, CARD16, CLOCK, SLC20A1, MAPKAPK2, NDUFA11, IDS, KDM3B, MBNL2, CIRBP, A2M, LPCAT1, CD4, C1orf21, RECQL, BAZ1A, SUN2, ZFP36L2, PI4KA, GLS, GPCPD1, OGDH, TRIP4, TCF25, ARHGEF1, RUNX3, PEX14, CNBP, MT-CO1, NSUN2, SOD1, AFF4, COMMD10, ADCY9, KIF21A, CTSS, DCTN3, LY75, TMEM181, DDB2, DPEP2, MLLT6, FBXW5, SCAI, GIT2, CHST11, MT-ND3, RNF19A, STRBP, USP47, ATXN7L1, LCP2, R3HCC1L, SDHAF3, GABARAP, MAN2B2, BRD2, ETV6, KLRG1, NFATC2, TP53BP2, GZMM, TARS3, WDR37, RGCC, DOK6, PRRC2B, YPEL2, SNRPE, STIM1, EMB, DHRS7, RPLP2, VPS13C, OGT, LGALS1, CD74, UBL5, AKNA, NCOA7, FYRD1, CD28, SS18L2, COX14, ACTR2, HLA-A, RALBP1, EXOSC10, UBA52, VPS4B, XIAP, DYNC1H1, B4GALT5, LYN, STAT4, SYNE3, ASCC3, CCM2, DYNC1I2, SLF1, DIAPH2, ZNF276, ZNF107, GABPB2, H3-3A, BAZ1B, GIMAP7, LRCH3, RAB8B, SAE1, GDI1, KIAA1671, HSPA5, UQCR10, BMPR1A, TAF1B, CD96, SLC9A9, TMED9, RPS21, ZFAND3, ABHD18, TNPO3, SLC7A6, ATAD2B, RPSA, GPX4, TRIP12, TRABD2A, CALM3, RPL8, RAPGEF2, CD7, RPL6, KLF6, OSTC, KCMF1, GALNT10, DIDO1, ZNF827, MT-ND1, LIMS1, KCNQ1, MAF, SLC25A13, CCL5, MRPS24, AKAP7, BIRC6, ANXA4, MAN1A1, NDUFS4, SP140, DCAF10, DPP8, HOOK3, TRPM7, PDLIM5, RBL1, GSK3B, CNN2, PARP15, DIMT1, OST4, ACTN4, ATP2B1, TMCO4, STX2, SNX9, ITGB1, DENND5A, SIRAL2, SLC25A3, FAM153A, EHMT1, SMG1, LMBRD1, PDIA6, SSBP3, TAP1, NRBP1, NPEPPS, SERPINB9, RER1, MCM3AP, SERBP1, LMF2, PPP3CB, PTPRC, HSPE1, NAA16, TRAPPC10, FKBP11, NDUFB9, CD55, H2AZ1, SERINC5, HIPK3, RAP1GAP2, CCDC88C, MDN1, THADA, RALGAPB, ZNF207, SRSF11, FKBP1A, PHIP, PSME4, NDFIP1, NBAS, RPA3, SCAMP2, GBF1, FRYL, MRPL52, C11orf65, MAP4, HERC2, CREBZF, HACD4, GPBP1L1, SAMD3, AMMECR1, NPIPB4, RPL34, TUBB4B, SH3KBP1, CPEB2, MRPL57, TRPS1, TANK, NDUFB3, MTG1, VDAC3, MDFIC, MGA, RPL7A, PRP4K, ISG20, PIK3R5, RAB29, PHB2, LRBA, ATF7IP2, POLR2J3, MAP4K5, GNA13, VPS37B, RPL32, NOSIP, SDHA, PEBP1, DIP2A, ZBTB38, CHMP3, PTPRE, GSAP, RBM25, ARHGAP26, IQGAP1, LPAR6, ARIH2, HNRNPU, ACAP1, AFF3, PIGB, H3-3B, DYNLT1, HLA-DPB1, CYP4V2, CD244, KIAA0232, PRKCA, CAB39, SPEN, XAF1, PRKCQ, CHCHD2, PKN2, SPIDR, SDCBP, RPS19, TRAK1, GATAD2B, ITM2B, CDC37L1, CDK11B, SPCS1, ZNF331, RANBP9, ZFP36L1, EFHD2, LUC7L, SETDB2, EXOC2, MED23, SNRNP70, GCLM, AP3B1, CDK11A, NUB1, CCDC7, PPT1, KANSL1L, IGBP1, SKP1
Column: 41514_2024_185_MOESM9_ESM.xlsx-CD4_Tn-name

Paper: PMC11606963 (part 20 of 27)
